Source: Rummagene, which extracts columns of genes from supplementary tables. Genes are given as human symbols even where the study used another organism, and not in the table's order.

Genes (5): F8, F12, F11, F10, F9
Column: 366_2021_Article_1591.nxml--Function
Caption: desired number in the exploration phase. The test results are tabulated in Tables 9, **10**  Execution time for multi-modal benchmark problems using ICHIMP-SHO algorithmF8F9F10F11F12F13

Paper: PMC8945882
